Paper: PMC6059022
Gene lists read by software from the paper's tables and supplementary files (Rummagene). Names were converted to human gene symbols, whatever the organism studied; row order is not kept.

Column: oncotarget-09-30146-s002.docx-0-GENE_SYMBOL; oncotarget-09-30146-s002.docx-1-GENE_SYMBOL; oncotarget-09-30146-s002.docx-2-GENE_SYMBOL; oncotarget-09-30146-s002.docx-3-GENE_SYMBOL; oncotarget-09-30146-s002.docx-4-GENE_SYMBOL; and 12 more
Caption: 1. The complete FDR, p-value, and logarithmic fold change values can be found in **Supplementary Table 2**
Genes (27): ITGB6, ITGA4, ITGAD, ITGB1, ITGA2, ITGA11, ITGA2B, ITGAE, ITGA5, ITGA8, ITGAV, ITGA7, ITGB7, ITGA3, ITGBL1, ITGA9, ITGB8, ITGA6, ITGAL, ITGA10, ITGAX, ITGB2, ITGB4, ITGA1, ITGB5, ITGAM, ITGB3
